Paper: PMC7341452
Gene lists read by software from the paper's tables and supplementary files (Rummagene). Names were converted to human gene symbols, whatever the organism studied; row order is not kept.

Column: main.nxml--Gene
Caption: HRAS (G13R), MAPK1 (AG7G), PIK3R1 (RE461Q), PIK3R1 (L244*) and RPTOR (W1313G) (Supplement data 1, **Table 1**)  Key oncogenic aberrations discovered in the patient tumor cellsARID1BATRCDK12ERBB4HRASMAPK1NANOGNOTCH2PIK3R1RPTOR
Genes (10): NOTCH2, MAPK1, PIK3R1, CDK12, NANOG, RPTOR, HRAS, ARID1B, ATR, ERBB4

Column: mmc2.xlsx-Data_1-Gene_Name
Caption: Supplementary data 2
Genes (383): NSD2, PPP2R5A, PIEZO1, SMU1, ZNF514, RNPC3, RXFP2, DENND1C, FOXF2, KRTAP5-1, PAPOLG, DCAF10, PROM2, ZNF737, LCTL, LOC102724197, RASAL3, PHF3, STRC, KIR2DL4, PHF2, KRTAP5-10, TGFA, MLLT6, TBATA, GZF1, RSF1, HDAC5, BTBD19, FOXD4L1, ABCF1, PTPN21, GOLGA6L6, HRCT1, TREML2, CDKL2, COL5A2, PLCD3, ANKRD20A1, SLC35G6, SLC35F5, MACF1, BPIFC, MEGF6, A1CF, MPP3, PPHLN1, ARMC5, STOX2, PRDM8, POLR3GL, CLIC6, KCNN3, GOLGA2, ARHGAP23, SCARF2, NOTCH2, TATDN3, NPIPB3, FLT3LG, ANGPT2, LRRC59, N4BP2L1, FAM186A, RBM15B, LMOD2, DPYD, SMCHD1, BMP2K, TIMELESS, SRP14, MICAL2, PKD2, TBXA2R, ULK4, ELMO3, CDC20B, IGFBPL1, NANOG, DACH1, GXYLT1, CCL20, RRP12, CCDC18, CHMP6, PARP8, GDPD2, GOLGA6L4, CDH22, MID1IP1, SMARCC2, IGSF3, CCT4, KRTAP5-11, PLIN4, GOLGA6L2, MIS18BP1, CHERP, ETV5, TRAF3IP2, PRSS1, MYOCD, APBB1IP, KRT24, POU4F1, LYRM4, TMEM63A, NCOA6, PRB2, TSPYL2, GOLGA6B, ACADSB, HS3ST3A1, POC1B, WDR27, TECPR1, PPP1R18, SLC35B1, FAM181B, HEATR1, TRIP10, FOCAD, ZNF584, NUP98, ABCA5, PRB4, PRSS3, PLEKHH2, ASAP3, GRM6, TRA2A, KPNA4, ZGRF1, POM121, SLC35G4, TAS2R30, TPSAB1, FAR2, HDGFL1, RPGR, RGPD1, TBC1D26, ADAMTS20, RPTOR, XYLT1, DLX2, MED8, FOXD4L6, NPC1L1, SYT15, SPIRE2, NAP1L1, ASPDH, TRAPPC8, NKD1, CLSTN2, USP26, ACTL6B, GPATCH4, GIPC2, KRTAP5-5, H2AZ2, EPHA10, SAP30, CEL, COL4A1, CAST, SLC9B1, NTN1, RBM27, SETD1B, KIR2DL1, PIAS4, LRP2, SELPLG, LRP10, TAF1, KRTAP5-9, FOXB2, RNF112, CDK12, MUC22, SANBR, DIO2, KRT1, TBC1D25, ARHGEF5, MED19, PLCB3, CD209, KIF3B, KLHDC7B, MTRR, CAD, TAOK2, NUDT13, ITGAV, KCNMA1, KRT10, ANKRD36, PAK4, RNF19B, BHLHE22, RABEP2, PRB3, VPS37B, EDEM3, USP24, TAMALIN, MBD3, JAKMIP1, UNCX, GINS3, CUX1, EIF3E, PCP4L1, AIDA, CFAP184, TMEM14B, ERICH6, SRRM5, SPDYE6, CCDC27, SEMA5B, OGFR, PTHLH, WDR64, ATP5MC2, MBD4, CAPN6, GP1BA, CLEC17A, LMX1A, PRAMEF5, TSLIG3B, HOXD8, FDPS, KBTBD7, ERBB4, MCHR2, EDC4, PARP14, ABHD12B, ZNF283, USP48, IGFN1, LTBP1, GART, NAP1L3, PRX, TSC22D4, ATR, GTF2IRD2B, VCP, IRS2, GPR6, GPX1, SPATA31H1, ARID1B, BRD10, OTOL1, PAX6, SRGAP1, ARMCX4, INA, RSPH10B2, PDE2A, RFTN1, ALG13, PIK3R1, RSPH6A, MLLT1, CHMP7, RDX, NDUFB5, RTTN, ERICH3, WNK2, DKC1, ARHGAP15, PLEKHA6, UTP3, CLEC18A, TSPOAP1, OXCT2, CCDC178, MYO5B, NANOGNB, SERBP1, SEC63, CYP2D6, ANKRD36C, GAGE2D, TCOF1, TIPRL, RIPOR3, MAPK1, PRR21, SOX13, TXNDC2, IVL, AIM2, PRG4, IGDCC4, CAPN15, DDX4, OC90, CLEC18B, HRAS, PTPRU, FAM177A1, TAF15, RPF2, KIF18B, NALF2, BRD7, MIER2, CACNA1A, EIF5A, GTF3C3, MN1, PLK3, TRIM62, GOLGA6L1, PLXNC1, SERINC1, ASCC3, CLOCK, MAMLD1, FOXN3, GPT2, CBLB, KIF20B, MARCHF10, PRKD1, WDHD1, SEPTIN5, USF3, ZNF575, SMG1, PRDM9, FBXL17, TMEM230, LCE1A, KRTAP4-7, TBC1D2B, CUL4B, CEP164, VAV1, PODXL, LIMA1, TCHH, TRIM59, INSRR, C1orf94, OTOF, HERC2, CNTNAP3, PRKRIP1, PCLO, RHBG, XKR4, LILRB2, TNFAIP6, LRRC37A3, SMG7, RETREG3, MAPK8IP2, CCNK, SH3BP5, SASH1, GIGYF1, MYT1, LCP2, SENP7, RPS6KA1, COA7, LRRIQ3, FHOD1, SAAL1, CAPG, LHCGR, C2CD4D
